Source: Rummagene, which extracts columns of genes from supplementary tables. Genes are given as human symbols even where the study used another organism, and not in the table's order.

Genes (665): CD68, B3GAT1, PCCA, CXCR3, LILRB4, FASLG, ADAR, SIK1, FNIP1, TFB2M, COX5B, IDO1, SKP1, ZBTB16, ENTPD2, TNFRSF18, IFNB1, LEF1, MICOS10, IFIT2, MS4A4A, TICAM1, FAS, MKI67, PFKFB4, RUNX3, COX7C, CD84, IFI30, CCNC, TIMM17A, C3, PTGS2, TERT, MS4A2, TCL1A, CSF2RA, CD96, LILRA1, CD86, AREG, MFN2, CLDN3, CD300LF, NFATC1, IRF5, PPIA, MAML2, SRR, JAK1, SOS2, RDH10, IL36G, PTPRC, NSD2, PIK3R2, LILRB3, PSMA6, CLDN4, PDCD1LG2, AHR, XAF1, SP100, CD27, IFNGR1, TBX21, MID1IP1, IL4R, CXCL10, IL17C, OAZ1, ICOSLG, CD3D, ATP5MG, GART, CD209, SERPINB9, DVL2, ITGAM, UQCRQ, ICAM1, PRKCB, S100A12, AFDN, IL17A, PIK3R1, IDH3A, IL3, LDHC, PSMB10, USP15, SMAD5, PHGDH, IL6R, CD8B, MTHFD1L, COX6C, CCR6, PARP1, PGK1, MTHFR, NEK2, IL20, AKT1, KLRB1, RARB, CCL16, CISH, TBC1D10B, MPC2, IL2, ID2, RPL23, PSAT1, TRIM10, TIMM23, SOCS2, GLS2, CD14, SMAD2, LILRA5, STAT3, RAI1, IL26, COX7B, IRF4, CCL27, CCR8, SDHA, NDUFA1, CTSD, IL27, HLA-DRB1, KYAT1, COX19, BATF, TGFB1, TIMP1, MYL9, HIF1A, CD22, ERAP2, MX1, IL22, IL2RA, GNG10, NDUFA2, CCL15, PDGFRA, OAS2, IL36RN, STAT5A, IGF1R, CBR4, PECAM1, MT2A, IL37, PTPN6, TGFBR1, PSMA3, COX16, IL6, PDK3, FCAR, ZAP70, PLCB3, ALDH3A2, CCL7, CXCL2, CASP8, SLC2A1, TLR9, CHMP4A, MAP2K2, CCL1, PNOC, RAG2, MCAT, BCL2L1, DAP3, IFITM3, LNX1, LDHA, IFI6, FOSB, CD1D, CXCL3, RDH5, IKZF2, PTGDR2, CD6, SLC2A11, CKAP5, STAT5B, LIF, CPT1B, RDH14, SHMT1, RORC, IL12RB2, RIMKLA, PDPN, EOMES, CD33, OAS1, VAV1, IL1B, PSMA2, PRICKLE3, WAS, LTA, HSD11B1, CCL2, STAT6, IL31, ACVR1B, TLR4, CYBB, HDAC7, NBL1, SLC2A2, NMT1, GZMA, ACTN1, IL38, SLC25A20, PFKP, CCR2, SMARCA4, NRF1, SLC7A5, ATG14, SMC2, IL21R, IL1A, VSIR, CTSW, CTNNB1, CX3CR1, SIGLEC5, OAS3, SERINC1, TBP, ALDOC, FCRL2, IL23A, CXCL5, NCAPH, CHMP3, TRIM33, LAIR1, IL1R1, MMP2, TYK2, IL7R, NT5E, CD244, PPARGC1A, BCL6, HLA-E, MTHFS, CD99, FPR1, IFNGR2, IL12B, KLRD1, GZMK, IFIT1, LPAR6, JUNB, ABCF1, NCOR2, CEACAM3, IL2RG, TNFRSF10B, JAK2, CXCL14, SDHB, IL1RN, NCR3, ADD1, ARAF, PDK1, CD4, CD28, STAT1, CCL19, DECR1, BATF3, CXCL12, FKBP1A, DUSP1, APC, SEC22B, RBX1, ADORA2A, CLDN7, IL21, TPR, IL19, CCL13, BUB1, GPI, CCL8, IRF8, PPAT, PIK3R3, DHFR2, CXCL6, NR3C1, TFRC, IL13, IL36B, MTHFD2, OMA1, HLA-DQA1, ATG7, NKG7, CS, MAP3K14, TRIM34, SGO2, SERINC4, PIDD1, CDKN1A, PYCR3, PTCD1, CXCL11, TGIF2, TNFSF13B, TRAF3, SLC27A3, GRPEL1, NOD2, CCL5, MAP3K7, CD19, DIABLO, TNFRSF9, TNF, PDHA1, SOCS4, SLC25A6, UQCR10, BID, CXCL8, PSPH, HMGCR, CXCL16, CD3E, CLDN23, GFER, ACVR2A, MIF, LAMTOR1, CCL21, PPARA, PGAM1, PCK2, IRF3, IFIT3, GZMB, COLEC12, SRC, CCL20, OASL, CD80, SMAD3, CCL14, IL23R, IL2RB, PTGER4, CCR5, IL18BP, CD40, CLDN1, EGF, CTNNA1, TOMM6, TYROBP, CDC42, CCL17, TFDP1, ACSF2, TNFRSF4, OPA1, CD69, PYCR1, ISG15, ATP5PD, MDFIC, CXCR5, NME1, CARD10, TRAF5, RPTOR, COXFA4, NCAPG2, NCR1, TNFSF9, FOS, SHMT2, IL15, UBE2I, CD300E, CD274, STK11, FLCN, SH2D1A, IFNG, LCK, CD40LG, CASP3, CD247, IL32, KLRG1, TREM1, SELL, IRF9, MAPK3, PRF1, CD7, CCL18, TRAF6, CCL23, RPL3, GZMM, CCR7, JAG1, ACOT2, MAF, ITGB2, CIITA, NFATC2IP, TRIM25, PLA2G4B, HLA-DRA, PFKL, MAGED1, UBE2F, IDO2, GRK2, TRIM22, UBE2V1, TFAM, CMIP, STK11IP, IL25, COX7A2, TAOK2, STAM, POLR2A, CXCL13, CD3G, LILRB2, MMP9, FOXP3, NRDE2, GATA3, IL12RB1, AURKA, CDC26, CXCR4, TGFBR2, PLCB2, TNFRSF11A, RORA, IL6ST, CCL26, FH, RAE1, BCL2, EBI3, CD160, TIGIT, CD163, IRF1, MAP2K7, CEACAM1, DDIT4, IRF7, PTGS1, FOXO1, ENTPD1, CRLF2, PRDM1, IFI35, CREB1, NFIL3, CD9, PPARD, CXCL1, MR1, NOTCH2, SH3BP2, LAG3, CCL22, IL16, GRK4, CSF3R, MDH2, KLRK1, MTHFD1, VAV3, NPRL3, JUN, NOTCH1, ACVR1C, PLCG1, CXCL9, UBA5, NAA20, IL11, NFKB2, NEDD8, NCAPD2, OXSM, TNFRSF17, RNASEL, G6PD, CCR4, SELPLG, CTLA4, BTBD6, IKBKE, CCL25, HACD4, CCL11, NDUFAB1, PTK2B, LAMP2, GNLY, OAT, IL18, MYC, IRF6, GFM1, HK2, IL10, STAT2, PDCD1, GOT1, IL3RA, CXCR6, CD38, TOLLIP, CALM1, CD300C, PRKAB2, DOCK2, ACAD10, IL5, LTB, DGLUCY, UBB, FYN, IL7, IL17F, EGR1, ACACA, NRL, CX3CL1, CMKLR1, PPP2R5D, CLCF1, LEFTY1, RAC2, PML, CTNND1, HAVCR2, LAMP1, CD276, NFKBIA, RARG, BLK, HDC, TSC2, MTCP1, TRAT1, NDUFA6, NCR2, PIK3C3, IL24, HSPA9, ATP6V1F, PPT2, NCAM1, GLS, MAPK12, KLRF1, PROCR, WDR45, CPA3, SLAMF6, SPIB, AKT2, CCL24, ALDOA, IL10RA, STAT4, TKT, IKZF4, CCL28, IL9, TRIM31, ANGPT2, ICOS, PKM, CSF3, CPT1A, PPP3CA, FASN, CD200, SMURF1, HADHB, COX4I1, HSPE1, NDUFB9, NFAT5, SOCS5, ACSL5, CD8A, ALDH1L2, TRIM26, CD1A, PRKCD, ALDH1L1, CSF2, MAX, HDAC8, DLL1, SCD, IL12A, HK3, TLR2, IFNA1, TOX, IL4, PYCR2, MTOR, SERINC3, IL36A, IFNAR1, SGK3, DHRS4, IL33, TP53, LAT, MS4A1, GNAI2, NME2, TCF7, ACADVL, SLAMF7, TET2, GZMH, MAML3, ALDH8A1, GADD45B, COX6B1, USP18, ATP5MF, SLC3A2, PTGER2, RELA
Column: mmc2.xlsx-Sheet1-Table_S1_nCounter_CAR-T_Characterization_Panel
Caption: We used the nCounter CAR-T Characterization Panel (NanoString Technologies, Seattle, WA) (see **Table S1**)  Table S1. nCounter CAR-T Characterization Panel, related to Results and STAR Methods

Paper: PMC8482538
